Gene lists read by software from the paper's tables and supplementary files (Rummagene). Names were converted to human gene symbols, whatever the organism studied; row order is not kept.

Genes (310): A2M, ABCC3, ACOT7, ADAT3, ADCYAP1R1, ADD2, AKAP6, ALDOC, ALPP, ALYREF, APC2, AQP3, AQP4, ARHGAP36, ARHGEF16, ARK2C, ATCAY, ATP1A3, ATP1B2, ATP2A3, ATP2B2, B3GAT1, B3GNT3, B4GALNT3, BAIAP3, BCAN, BICDL2, BMP7, BRINP1, BSN, BST2, C11orf87, C4BPB, C6orf52, C9orf72, CACNA1B, CADM3, CAMKV, CBFA2T3, CBLN2, CCNE1, CD247, CD3D, CD53, CD7, CDC45, CDH1, CDH22, CDH3, CDHR1, CDO1, CELF3, CELSR2, CFI, CFTR, CGN, CGNL1, CHAC1, CHL1, CHRNB2, CHST6, CLDN4, CLDN6, CLDN7, CLU, CMPK2, CNR1, CNTFR, CNTNAP2, COCH, COL11A1, COL14A1, COL18A1, COL5A3, COL7A1, COLGALT2, CPAMD8, CPLX2, CPXM2, CRACD, CRB2, CREG2, CSDC2, CSPG5, CTNND2, CYB5D1, DAB1, DCHS1, DCX, DDR1, DMBX1, DNALI1, DOC2B, DPP10, DPYSL4, DPYSL5, DTX1, EDNRB, EFHD1, ELAVL2, ELAVL3, ELAVL4, ELF3, ELN, EPHA1, EPHA10, EPHB3, EPHB6, EPPK1, FA2H, FAIM2, FAM181B, FAT2, FAT3, FGD3, FGD5, FHIP1A, FOXJ1, FRMPD3, FUT3, FXYD3, FXYD6, GALNT17, GAP43, GAS7, GDA, GFAP, GLRA2, GRIA1, GRIK5, GRIN2B, H3C12, HEPACAM, HEPH, HR, HS6ST2, HUNK, ICAM2, ID4, IGLON5, IGSF8, IGSF9, IKZF1, IL1RN, INA, INAVA, IRF6, ISLR2, ITGA7, ITGB4, JAM2, JPH3, KBTBD11, KCND3, KCNH2, KCNK5, KIF1A, KIF21B, KIF5A, KLHDC7B, KLK10, KLK5, KRT17, KRT5, KRT80, LAMB3, LAPTM5, LATS2, LGMN, LHFPL4, LIPG, LRRC4B, LRRN1, LRRN2, LRRN3, LRWD1, LSAMP, LURAP1, LY6D, LY6H, LY6K, LYPD3, MAL, MAOB, MAP2, MAPK4, MCF2L, MEGF10, MFAP4, MFSD2A, MLC1, MRPS18C, MTAP, MYH14, MZB1, NCAN, NDST3, NEFL, NEFM, NES, NETO2, NGFR, NOMO3, NOTCH3, NOVA2, NRXN2, NSG2, NTMT1, NTRK2, PAX7, PCDHAC2, PCDHGB4, PCDHGB6, PCDHGC3, PHF24, PHYHIPL, PKMYT1, PKP1, PLAA, PLEKHA6, PLPPR1, PLPPR3, PMF1, PNMA8C, PPIH, PPL, PRDX1, PREX2, PRKCB, PRSS8, PSMB3, PSMB6, PTPN5, PTPRC, PTPRD, PTPRO, PTPRZ1, RAB3B, RAB3C, RAD54L, RALYL, RBP1, RELN, RFC2, RGMA, RHEBL1, RIMS4, RNF43, RPE65, RPRM, RPS4Y1, SALL1, SCG3, SCN1A, SCRG1, SEC24C, SEZ6L, SFN, SLC15A2, SLC27A2, SLC6A17, SLIT1, SLITRK1, SMOC1, SMPD3, SNAP91, SNRNP40, SORBS1, SOX11, SOX2, SPARCL1, SPNS2, SPOCK2, SPSB4, SRRM4, ST14, ST6GALNAC5, ST8SIA4, STEAP4, STMN2, STMN4, SULT4A1, SVOP, SYN1, SYNM, SYP, SYT12, TAFA5, TAGLN3, TAP2, TBC1D30, TEKTIP1, TES, TMEM132E, TMEM151B, TMEM35A, TMPRSS4, TNR, TSPAN7, TTBK1, TTYH1, TYMS, VWA1, WNK2, WNT4, WNT5B, ZCCHC12, ZDHHC15, ZDHHC22, ZNF711
Column: mmc3.xlsx-330_high-confidence_genes-Ensembl_Gene_ID

Genes (311): A2M, ABCC3, ACOT7, ADAT3, ADCYAP1R1, ADD2, AKAP6, ALDOC, ALPP, ALYREF, APC2, AQP3, AQP4, ARHGAP36, ARHGEF16, ARK2C, ATCAY, ATP1A3, ATP1B2, ATP2A3, ATP2B2, B3GAT1, B3GNT3, B4GALNT3, BAIAP3, BCAN, BICDL2, BMP7, BRINP1, BSN, BST2, C11orf87, C4BPB, C6orf52, C9orf72, CACNA1B, CADM3, CAMKV, CBFA2T3, CBLN2, CCNE1, CD247, CD3D, CD53, CD7, CDC45, CDH1, CDH22, CDH3, CDHR1, CDO1, CELF3, CELSR2, CFI, CFTR, CGN, CGNL1, CHAC1, CHL1, CHRNB2, CHST6, CLDN4, CLDN6, CLDN7, CLU, CMPK2, CNR1, CNTFR, CNTNAP2, COCH, COL11A1, COL14A1, COL18A1, COL5A3, COL7A1, COLGALT2, CPAMD8, CPLX2, CPXM2, CRACD, CRB2, CREG2, CSDC2, CSPG5, CTNND2, CYB5D1, DAB1, DCHS1, DCX, DDR1, DMBX1, DNALI1, DOC2B, DPP10, DPYSL4, DPYSL5, DTX1, EDNRB, EFHD1, ELAVL2, ELAVL3, ELAVL4, ELF3, ELN, EPHA1, EPHA10, EPHB3, EPHB6, EPPK1, FA2H, FAIM2, FAM181B, FAT2, FAT3, FGD3, FGD5, FHIP1A, FOXJ1, FRMPD3, FUT3, FXYD3, FXYD6, GALNT17, GAP43, GAS7, GDA, GFAP, GLRA2, GRIA1, GRIK5, GRIN2B, H3C12, HEPACAM, HEPH, HR, HS6ST2, HUNK, ICAM2, ID4, IGLON5, IGSF8, IGSF9, IKZF1, IL1RN, INA, INAVA, IRF6, ISLR2, ITGA7, ITGB4, JAM2, JPH3, KBTBD11, KCND3, KCNH2, KCNK5, KIF1A, KIF21B, KIF5A, KLHDC7B, KLK10, KLK5, KRT17, KRT5, KRT80, LAMB3, LAPTM5, LATS2, LGMN, LHFPL4, LIPG, LRRC4B, LRRN1, LRRN2, LRRN3, LRWD1, LSAMP, LURAP1, LY6D, LY6H, LY6K, LYPD3, MAL, MAOB, MAP2, MAPK4, MCF2L, MEGF10, MFAP4, MFSD2A, MLC1, MRPS18C, MTAP, MYH14, MZB1, NCAN, NDST3, NEFL, NEFM, NES, NETO2, NGFR, NOMO2, NOMO3, NOTCH3, NOVA2, NRXN2, NSG2, NTMT1, NTRK2, PAX7, PCDHAC2, PCDHGB4, PCDHGB6, PCDHGC3, PHF24, PHYHIPL, PKMYT1, PKP1, PLAA, PLEKHA6, PLPPR1, PLPPR3, PMF1, PNMA8C, PPIH, PPL, PRDX1, PREX2, PRKCB, PRSS8, PSMB3, PSMB6, PTPN5, PTPRC, PTPRD, PTPRO, PTPRZ1, RAB3B, RAB3C, RAD54L, RALYL, RBP1, RELN, RFC2, RGMA, RHEBL1, RIMS4, RNF43, RPE65, RPRM, RPS4Y1, SALL1, SCG3, SCN1A, SCRG1, SEC24C, SEZ6L, SFN, SLC15A2, SLC27A2, SLC6A17, SLIT1, SLITRK1, SMOC1, SMPD3, SNAP91, SNRNP40, SORBS1, SOX11, SOX2, SPARCL1, SPNS2, SPOCK2, SPSB4, SRRM4, ST14, ST6GALNAC5, ST8SIA4, STEAP4, STMN2, STMN4, SULT4A1, SVOP, SYN1, SYNM, SYP, SYT12, TAFA5, TAGLN3, TAP2, TBC1D30, TEKTIP1, TES, TMEM132E, TMEM151B, TMEM35A, TMPRSS4, TNR, TSPAN7, TTBK1, TTYH1, TYMS, VWA1, WNK2, WNT4, WNT5B, ZCCHC12, ZDHHC15, ZDHHC22, ZNF711
Column: mmc3.xlsx-330_high-confidence_genes-Gene_symbol

Genes (402): A2M, ABCA12, ABCC3, ACOT7, ADAT3, ADCYAP1R1, ADD2, ADRB2, AHCYL2, AKAP11, AKAP12, AKAP6, ALDOC, ALPP, ALYREF, AMOT, ANK3, APC2, AQP3, AQP4, ARHGAP36, ARHGAP42, ARHGEF16, ARK2C, ARPP21, ATCAY, ATP1A3, ATP1B2, ATP2A3, ATP2B2, B3GALT1, B3GAT1, B3GNT3, B4GALNT3, BAIAP3, BCAN, BICDL2, BMP7, BRINP1, BSN, BST2, C11orf87, C4BPB, C6orf52, C9orf72, CACNA1B, CACNA1E, CADM3, CAMKV, CBFA2T3, CBLC, CBLN2, CCND2, CCNE1, CD247, CD3D, CD53, CD7, CDC37L1, CDC45, CDH1, CDH22, CDH3, CDHR1, CDKN2B, CDO1, CELF3, CELSR2, CFI, CFTR, CGN, CGNL1, CHAC1, CHL1, CHRNB2, CHST6, CLDN4, CLDN6, CLDN7, CLU, CMPK2, CNR1, CNTFR, CNTNAP2, COCH, COL11A1, COL14A1, COL18A1, COL5A3, COL7A1, COLGALT2, CPAMD8, CPLX2, CPXM2, CRACD, CRB2, CREG2, CSDC2, CSMD1, CSPG5, CTNND2, CX3CL1, CYB5D1, DAB1, DCHS1, DCX, DDR1, DDX3Y, DMBX1, DNALI1, DOC2B, DPP10, DPYSL4, DPYSL5, DTX1, EBI3, EDNRB, EFHD1, ELAVL2, ELAVL3, ELAVL4, ELF3, ELN, EPHA1, EPHA10, EPHB3, EPHB6, EPPK1, ESRP1, FA2H, FAIM2, FAM110C, FAM181B, FAT2, FAT3, FGD3, FGD5, FHIP1A, FOXJ1, FRMPD3, FRY, FUT3, FXYD3, FXYD6, GALNT17, GAP43, GAS7, GDA, GFAP, GLRA2, GPRIN3, GRIA1, GRIK5, GRIN1, GRIN2B, GRM7, H3C12, HEPACAM, HEPH, HOXA10, HR, HS6ST2, HTR2A, HUNK, ICAM2, ID4, IGLON5, IGSF8, IGSF9, IKZF1, IL1RN, INA, INAVA, IPPK, IRF6, ISLR2, ISM2, ITGA7, ITGB4, JAM2, JPH3, KBTBD11, KCND3, KCNE4, KCNH2, KCNK10, KCNK5, KDR, KIF1A, KIF21B, KIF5A, KLHDC7B, KLK10, KLK5, KRT17, KRT5, KRT80, LAMB3, LAPTM5, LATS2, LDLRAD4, LGMN, LHFPL4, LIPG, LRP1B, LRP2, LRRC4B, LRRN1, LRRN2, LRRN3, LRWD1, LSAMP, LURAP1, LY6D, LY6H, LY6K, LYPD3, MACC1, MAL, MAOB, MAP2, MAP7, MAPK4, MCF2L, MEGF10, MFAP4, MFSD2A, MLC1, MOB3B, MRPS18C, MTAP, MYB, MYH14, MYT1L, MZB1, NCAN, NDST3, NEFL, NEFM, NES, NETO2, NGFR, NOMO3, NOTCH3, NOVA2, NPAS3, NRARP, NRXN2, NSG2, NTMT1, NTRK2, NUAK2, NXPH1, PAX7, PCDH17, PCDHA12, PCDHA2, PCDHA3, PCDHA4, PCDHAC2, PCDHGB4, PCDHGB6, PCDHGC3, PDE3A, PHF24, PHYHIPL, PKMYT1, PKP1, PLAA, PLEKHA6, PLEKHH1, PLPPR1, PLPPR3, PLPPR4, PLXNA4, PMF1, PNMA8C, POU3F2, PPFIA2, PPIH, PPL, PPM1E, PPM1L, PRDX1, PREX2, PRKCB, PRSS8, PSMB3, PSMB6, PTPN5, PTPRC, PTPRD, PTPRO, PTPRZ1, RAB3B, RAB3C, RAD54L, RALYL, RASEF, RASGEF1B, RBP1, RELN, RFC2, RGMA, RGPD8, RHEBL1, RIMKLA, RIMS4, RIPOR2, RNF43, RPE65, RPRM, RPS4Y1, RSPO2, RTL9, SALL1, SALL3, SCG3, SCN1A, SCN3A, SCRG1, SEC24C, SEMA3D, SEMA5B, SEMA6D, SEZ6L, SFN, SIPA1L2, SIT1, SLC15A2, SLC24A3, SLC27A2, SLC2A14, SLC6A11, SLC6A17, SLIT1, SLIT2, SLITRK1, SMOC1, SMPD3, SNAP25, SNAP91, SNRNP40, SORBS1, SOWAHB, SOX11, SOX2, SPARCL1, SPNS2, SPOCK2, SPOCK3, SPSB4, SRRM4, ST14, ST6GALNAC5, ST8SIA3, ST8SIA4, STEAP4, STK32A, STMN2, STMN4, SUCO, SULT4A1, SVOP, SYN1, SYNM, SYP, SYT12, SYT4, TAFA5, TAGLN3, TAP2, TBC1D30, TEKTIP1, TES, TMEM132E, TMEM151B, TMEM35A, TMPRSS4, TNR, TRIM29, TSPAN7, TTBK1, TTYH1, TUBA1A, TYMS, UBE2QL1, UNC13A, UNC80, VAMP1, VWA1, WEE1, WNK2, WNK3, WNT4, WNT5B, XKR4, ZCCHC12, ZDHHC15, ZDHHC22, ZNF518B, ZNF711
Column: mmc3.xlsx-422_confidence_probable_genes-Ensembl_Gene_ID

Genes (403): A2M, ABCA12, ABCC3, ACOT7, ADAT3, ADCYAP1R1, ADD2, ADRB2, AHCYL2, AKAP11, AKAP12, AKAP6, ALDOC, ALPP, ALYREF, AMOT, ANK3, APC2, AQP3, AQP4, ARHGAP36, ARHGAP42, ARHGEF16, ARK2C, ARPP21, ATCAY, ATP1A3, ATP1B2, ATP2A3, ATP2B2, B3GALT1, B3GAT1, B3GNT3, B4GALNT3, BAIAP3, BCAN, BICDL2, BMP7, BRINP1, BSN, BST2, C11orf87, C4BPB, C6orf52, C9orf72, CACNA1B, CACNA1E, CADM3, CAMKV, CBFA2T3, CBLC, CBLN2, CCND2, CCNE1, CD247, CD3D, CD53, CD7, CDC37L1, CDC45, CDH1, CDH22, CDH3, CDHR1, CDKN2B, CDO1, CELF3, CELSR2, CFI, CFTR, CGN, CGNL1, CHAC1, CHL1, CHRNB2, CHST6, CLDN4, CLDN6, CLDN7, CLU, CMPK2, CNR1, CNTFR, CNTNAP2, COCH, COL11A1, COL14A1, COL18A1, COL5A3, COL7A1, COLGALT2, CPAMD8, CPLX2, CPXM2, CRACD, CRB2, CREG2, CSDC2, CSMD1, CSPG5, CTNND2, CX3CL1, CYB5D1, DAB1, DCHS1, DCX, DDR1, DDX3Y, DMBX1, DNALI1, DOC2B, DPP10, DPYSL4, DPYSL5, DTX1, EBI3, EDNRB, EFHD1, ELAVL2, ELAVL3, ELAVL4, ELF3, ELN, EPHA1, EPHA10, EPHB3, EPHB6, EPPK1, ESRP1, FA2H, FAIM2, FAM110C, FAM181B, FAT2, FAT3, FGD3, FGD5, FHIP1A, FOXJ1, FRMPD3, FRY, FUT3, FXYD3, FXYD6, GALNT17, GAP43, GAS7, GDA, GFAP, GLRA2, GPRIN3, GRIA1, GRIK5, GRIN1, GRIN2B, GRM7, H3C12, HEPACAM, HEPH, HOXA10, HR, HS6ST2, HTR2A, HUNK, ICAM2, ID4, IGLON5, IGSF8, IGSF9, IKZF1, IL1RN, INA, INAVA, IPPK, IRF6, ISLR2, ISM2, ITGA7, ITGB4, JAM2, JPH3, KBTBD11, KCND3, KCNE4, KCNH2, KCNK10, KCNK5, KDR, KIF1A, KIF21B, KIF5A, KLHDC7B, KLK10, KLK5, KRT17, KRT5, KRT80, LAMB3, LAPTM5, LATS2, LDLRAD4, LGMN, LHFPL4, LIPG, LRP1B, LRP2, LRRC4B, LRRN1, LRRN2, LRRN3, LRWD1, LSAMP, LURAP1, LY6D, LY6H, LY6K, LYPD3, MACC1, MAL, MAOB, MAP2, MAP7, MAPK4, MCF2L, MEGF10, MFAP4, MFSD2A, MLC1, MOB3B, MRPS18C, MTAP, MYB, MYH14, MYT1L, MZB1, NCAN, NDST3, NEFL, NEFM, NES, NETO2, NGFR, NOMO2, NOMO3, NOTCH3, NOVA2, NPAS3, NRARP, NRXN2, NSG2, NTMT1, NTRK2, NUAK2, NXPH1, PAX7, PCDH17, PCDHA12, PCDHA2, PCDHA3, PCDHA4, PCDHAC2, PCDHGB4, PCDHGB6, PCDHGC3, PDE3A, PHF24, PHYHIPL, PKMYT1, PKP1, PLAA, PLEKHA6, PLEKHH1, PLPPR1, PLPPR3, PLPPR4, PLXNA4, PMF1, PNMA8C, POU3F2, PPFIA2, PPIH, PPL, PPM1E, PPM1L, PRDX1, PREX2, PRKCB, PRSS8, PSMB3, PSMB6, PTPN5, PTPRC, PTPRD, PTPRO, PTPRZ1, RAB3B, RAB3C, RAD54L, RALYL, RASEF, RASGEF1B, RBP1, RELN, RFC2, RGMA, RGPD8, RHEBL1, RIMKLA, RIMS4, RIPOR2, RNF43, RPE65, RPRM, RPS4Y1, RSPO2, RTL9, SALL1, SALL3, SCG3, SCN1A, SCN3A, SCRG1, SEC24C, SEMA3D, SEMA5B, SEMA6D, SEZ6L, SFN, SIPA1L2, SIT1, SLC15A2, SLC24A3, SLC27A2, SLC2A14, SLC6A11, SLC6A17, SLIT1, SLIT2, SLITRK1, SMOC1, SMPD3, SNAP25, SNAP91, SNRNP40, SORBS1, SOWAHB, SOX11, SOX2, SPARCL1, SPNS2, SPOCK2, SPOCK3, SPSB4, SRRM4, ST14, ST6GALNAC5, ST8SIA3, ST8SIA4, STEAP4, STK32A, STMN2, STMN4, SUCO, SULT4A1, SVOP, SYN1, SYNM, SYP, SYT12, SYT4, TAFA5, TAGLN3, TAP2, TBC1D30, TEKTIP1, TES, TMEM132E, TMEM151B, TMEM35A, TMPRSS4, TNR, TRIM29, TSPAN7, TTBK1, TTYH1, TUBA1A, TYMS, UBE2QL1, UNC13A, UNC80, VAMP1, VWA1, WEE1, WNK2, WNK3, WNT4, WNT5B, XKR4, ZCCHC12, ZDHHC15, ZDHHC22, ZNF518B, ZNF711
Column: mmc3.xlsx-422_confidence_probable_genes-Gene_symbol

Genes (1216): A2M, ABAT, ABCA10, ABCA12, ABCB6, ABCC3, ABCC8, ABCG2, ABHD3, ACACA, ACHE, ACOT7, ACOX2, ACP4, ACTL6B, ADAM8, ADAT3, ADCY1, ADCY2, ADCY8, ADCYAP1R1, ADD2, ADGRA1, ADGRB3, ADGRD2, ADGRF1, ADGRL3, ADRA1A, ADRB2, AFAP1L2, AFP, AGAP2, AGT, AHCYL2, AK8, AKAP11, AKAP12, AKAP6, AKR1B10, AKR1C1, AKR1C2, ALDH1L1, ALDH3B2, ALDOC, ALOX12B, ALPK3, ALPP, ALYREF, AMER2, AMER3, AMIGO2, AMOT, ANK2, ANK3, ANKS1B, ANO9, ANXA5, AP3B2, APBA1, APC2, APCDD1, APOE, AQP1, AQP3, AQP4, AREG, ARG2, ARHGAP36, ARHGAP42, ARHGAP8, ARHGEF16, ARHGEF35, ARHGEF37, ARK2C, ARMCX6, ARPIN-AP3S2, ARPP21, ASCL1, ASIC4, ASTN1, ASXL3, ATAT1, ATCAY, ATG9B, ATP12A, ATP13A4, ATP1A3, ATP1B2, ATP2A3, ATP2B2, ATP2B3, ATP2C2, ATP6V1G2, ATP8A1, AXDND1, B3GALT1, B3GALT2, B3GAT1, B3GNT3, B4GALNT3, BAALC, BAIAP3, BANF1, BARX1, BBOX1, BCAN, BEND4, BEX1, BEX2, BICDL2, BIN3, BMP7, BRINP1, BRINP2, BRINP3, BRPF3, BSN, BSPRY, BST2, C11orf87, C17orf107, C1orf116, C1orf210, C3, C3orf70, C4B, C4BPB, C6orf15, C6orf52, C9orf72, CA10, CA2, CAAP1, CACNA1B, CACNA1D, CACNA1E, CACNA1G, CACNA1H, CACNA2D2, CACNG2, CADM2, CADM3, CADM4, CADPS, CALCB, CALCRL, CALML5, CALN1, CALY, CAMKV, CAPN14, CARMIL3, CATSPERD, CBFA2T3, CBLC, CBLN1, CBLN2, CBR1, CBS, CCDC184, CCDC8, CCDC92B, CCL22, CCL5, CCND2, CCNE1, CD24, CD247, CD3D, CD3E, CD3G, CD40, CD53, CD7, CD9, CDC37L1, CDC42BPG, CDC45, CDC50B, CDH1, CDH22, CDH3, CDH7, CDH8, CDHR1, CDKN2A, CDKN2B, CDO1, CDS1, CDSN, CEACAM1, CEACAM5, CELF3, CELF4, CELF5, CELSR2, CES4A, CFAP107, CFAP53, CFAP61, CFH, CFI, CFTR, CGB5, CGN, CGNL1, CHAC1, CHAC2, CHCHD2, CHGA, CHGB, CHL1, CHODL, CHRM2, CHRNA4, CHRNB2, CHST6, CHST8, CIB3, CIMAP3, CKMT1A, CKMT1B, CLCA2, CLDN10, CLDN3, CLDN4, CLDN6, CLDN7, CLIC3, CLSTN2, CLU, CLVS2, CMPK2, CNOT12, CNR1, CNTFR, CNTN1, CNTN2, CNTN5, CNTNAP2, COBL, COCH, COL11A1, COL14A1, COL17A1, COL18A1, COL21A1, COL26A1, COL5A3, COL7A1, COLGALT2, CORO6, COX6B2, COXFA4L3, CPAMD8, CPE, CPLX1, CPLX2, CPNE4, CPXM1, CPXM2, CPZ, CRABP1, CRACD, CRB2, CRB3, CRCT1, CREG2, CRISPLD1, CRTAC1, CRYBG3, CSDC2, CSF1R, CSGALNACT1, CSMD1, CSPG5, CST6, CTNNA3, CTNND1, CTNND2, CTSG, CTSV, CX3CL1, CXXC4, CYB5D1, CYP4F8, CYP7B1, CYYR1, DAAM2, DAB1, DAPK1, DAPP1, DCC, DCHS1, DCX, DDR1, DDTL, DDX3Y, DDX43, DENND1C, DEXI, DHX9, DIO2, DIPK1C, DIRAS2, DISP2, DLG2, DLL3, DMBX1, DNAH7, DNAJC15, DNAJC6, DNALI1, DNM3, DNMT3L, DOC2B, DPP10, DPYSL3, DPYSL4, DPYSL5, DRD2, DSC2, DSG3, DSP, DTX1, DUSP26, EAF2, EBI3, ECEL1, EDNRB, EFHD1, EGF, EHF, EIF1AY, ELAVL2, ELAVL3, ELAVL4, ELF3, ELMO1, ELN, EMC7, ENOX1, ENPP5, EPCAM, EPHA1, EPHA10, EPHA3, EPHB3, EPHB6, EPHX3, EPHX4, EPN3, EPPK1, EPS8L1, ERBB3, EREG, ERVMER34-1, ESPN, ESRP1, EXOC3L2, F2RL1, FA2H, FAAH, FABP7, FAIM2, FAM110C, FAM135B, FAM156A, FAM180B, FAM181A, FAM181B, FAM209A, FAM221A, FANCM, FANK1, FAT2, FAT3, FAXDC2, FBLL1, FBLN2, FBN3, FCGRT, FGD3, FGD5, FGF11, FGFBP3, FHIP1A, FIBIN, FKBPL, FLVCR2, FN1, FOXB1, FOXE1, FOXI1, FOXJ1, FRAS1, FREM2, FREM3, FRMPD3, FRRS1, FRRS1L, FRY, FSTL5, FUCA2, FUT3, FUT9, FXYD3, FXYD6, FZD7, GABRA2, GABRB3, GABRG2, GABRP, GALNT17, GALNT3, GALNT8, GAP43, GAS7, GATM, GBA1, GDA, GDF10, GDPD2, GFAP, GFRA2, GIMAP4, GJA5, GJB2, GJB4, GJB5, GLDC, GLRA2, GNG2, GPAT2, GPAT3, GPC2, GPC4, GPM6A, GPM6B, GPR137C, GPR158, GPR17, GPR27, GPR34, GPR37L1, GPR50, GPRASP1, GPRIN2, GPRIN3, GRB7, GRHL1, GRHL2, GRIA1, GRIA2, GRIA3, GRIA4, GRID1, GRID2, GRIK3, GRIK4, GRIK5, GRIN1, GRIN2A, GRIN2B, GRM7, GSDMC, GTF2H4, GUCY1A1, GUCY1A2, GUCY1B1, H1-4, H2AC12, H2AC8, H2BC17, H2BC18, H3C12, H3C13, H4C1, H4C2, H4C3, H4C4, H4C5, H4C8, HAP1, HECW1, HENMT1, HEPACAM, HEPH, HERC3, HNRNPCL1, HOOK1, HOXA10, HOXA9, HOXC13, HOXD4, HR, HS6ST2, HSD3B1, HSPA1A, HSPA1B, HSPA2, HTR2A, HUNK, IARS2, ICAM2, ICOS, ID4, IFI30, IFIH1, IGFBP3, IGFL1, IGFN1, IGLL1, IGLON5, IGSF1, IGSF21, IGSF8, IGSF9, IKZF1, IL1R2, IL1RN, IL20RB, IL22RA1, IL2RG, IL36RN, ILDR2, INA, INAVA, IPPK, IRF6, IRX2, ISL1, ISLR2, ISM2, ITGA7, ITGB4, ITGB6, JAKMIP2, JAM2, JKAMP, JMJD7-PLA2G4B, JPH3, JPH4, JUP, KBTBD11, KCNA2, KCNB2, KCNC1, KCND2, KCND3, KCNE4, KCNH2, KCNIP1, KCNJ10, KCNJ9, KCNK10, KCNK3, KCNK5, KCNQ2, KCNQ4, KCNT2, KCTD14, KDM5D, KDM6A, KDR, KHDRBS2, KIAA0319, KIF1A, KIF21B, KIF26A, KIF5A, KIT, KLHDC7B, KLHDC8A, KLHL6, KLK10, KLK11, KLK12, KLK13, KLK5, KLK6, KLK7, KLK8, KRABD2, KRT14, KRT16, KRT17, KRT5, KRT6B, KRT75, KRT80, L1TD1, LAD1, LAMA3, LAMB3, LAMC2, LAPTM5, LATS2, LCK, LCN12, LCN2, LCP1, LDLRAD4, LEFTY2, LGALS7B, LGI3, LGMN, LHFPL3, LHFPL4, LIPG, LIX1, LMO3, LMTK3, LMX1B, LOC102724428, LONRF2, LPCAT2, LRFN2, LRFN5, LRG1, LRIG3, LRP1B, LRP2, LRP4, LRRC3B, LRRC4B, LRRC4C, LRRN1, LRRN2, LRRN3, LRRTM1, LRRTM4, LRWD1, LSAMP, LTBP1, LURAP1, LY6D, LY6G6C, LY6H, LY6K, LYPD2, LYPD3, LZTS1, MACC1, MAGEE1, MAGEL2, MAL, MAL2, MAML3, MAOB, MAP2, MAP7, MAPK13, MAPK15, MAPK4, MAPT, MARCO, MARVELD3, MASP1, MATCAP2, MCCC1, MCF2L, MDGA2, MDP1, MEGF10, MEGF11, MEOX1, MFAP4, MFSD2A, MFSD8, MISP, MKRN3, MLC1, MNX1, MOAP1, MOB3B, MPPED2, MPZL2, MRPL39, MRPL9, MRPS18C, MTAP, MTM1, MTUS1, MUC1, MUC16, MYB, MYCN, MYCT1, MYH14, MYH15, MYL11, MYL2, MYO18A, MYT1, MYT1L, MZB1, NAP1L3, NBEA, NCALD, NCAN, NCF4, NDNF, NDRG4, NDST3, NDUFS4, NECAB2, NEDD9, NEFH, NEFL, NEFM, NEK3, NELL1, NELL2, NEO1, NES, NETO1, NETO2, NEURL1, NEXMIF, NGFR, NKAIN2, NKX2-1, NLGN3, NLGN4Y, NLRP2, NNAT, NOD2, NOMO3, NOTCH3, NOVA2, NPAS3, NPTX2, NRARP, NRCAM, NRG3, NRK, NRROS, NRSN1, NRXN1, NRXN2, NSG2, NTMT1, NTN1, NTRK2, NUAK2, NWD2, NXPH1, NXPH3, NYAP1, NYAP2, OASL, OCLN, OLFM2, OLFM3, OLFML2A, OLR1, ONECUT3, OPRL1, OTUD7A, OVOL1, P2RY1, P2RY8, PABPC5, PADI2, PAK3, PARS2, PAX7, PBX1, PCDH11X, PCDH17, PCDH19, PCDH7, PCDH8, PCDH9, PCDHA12, PCDHA2, PCDHA3, PCDHA4, PCDHAC2, PCDHB5, PCDHGB4, PCDHGB6, PCDHGB7, PCDHGC3, PCDHGC4, PCP4, PDE3A, PDE4B, PDE9A, PDZK1, PECAM1, PEX1, PGBD5, PHACTR3, PHF24, PHOX2B, PHYHIPL, PI15, PI3, PKD1L2, PKIB, PKMYT1, PKNOX2, PKP1, PLA2G2F, PLA2G4E, PLA2G4F, PLAA, PLAU, PLCH2, PLCXD3, PLEKHA6, PLEKHG1, PLEKHG6, PLEKHH1, PLEKHS1, PLPPR1, PLPPR3, PLPPR4, PLS1, PLXDC1, PLXNA4, PMF1, PMP2, PNCK, PNMA8C, POLE2, POMK, POSTN, POU3F2, PPARGC1A, PPFIA2, PPIH, PPIL1, PPL, PPM1E, PPM1L, PPP1R14C, PPP1R1A, PRAME, PRDX1, PREX2, PRICKLE1, PRIM1, PRKCB, PRKCQ, PRMT5, PROX1, PRPH, PRR4, PRR9, PRSS22, PRSS35, PRSS53, PRSS8, PRUNE2, PSD2, PSG1, PSG2, PSG3, PSG8, PSMB3, PSMB6, PSMC2, PTN, PTPN5, PTPRC, PTPRD, PTPRN, PTPRO, PTPRT, PTPRZ1, QPCT, RAB17, RAB25, RAB33A, RAB39B, RAB3B, RAB3C, RAD54L, RADIL, RALGAPA2, RALYL, RANBP17, RASAL1, RASEF, RASGEF1B, RASGEF1C, RASGRP1, RASL10B, RASSF10, RBBP8NL, RBFOX1, RBM20, RBP1, RCAN2, REELD1, REEP1, RELN, RFC2, RFX4, RGMA, RGPD8, RGS6, RGS7BP, RHEBL1, RIC3, RIMKLA, RIMS4, RIPOR2, RIPOR3, RNF212, RNF222, RNF43, ROBO2, RPE65, RPH3A, RPRM, RPS4Y1, RSAD2, RSPO2, RTKN2, RTL9, RTN1, RUNX3, RUSF1, RXRG, S100A14, S100B, S100P, SAA2, SALL1, SALL2, SALL3, SAMD14, SCEL, SCG2, SCG3, SCN1A, SCN3A, SCN3B, SCNN1A, SCRG1, SCRT1, SCRT2, SDR39U1, SEC24C, SELL, SEMA3D, SEMA4A, SEMA5B, SEMA6A, SEMA6D, SERINC1, SERPINB13, SERPINB3, SERPINB9, SERPINI1, SEZ6, SEZ6L, SFN, SGSM1, SH2D1A, SH2D3C, SHD, SHH, SHISA6, SHISA9, SIM1, SIPA1L2, SIT1, SLAIN1, SLC15A2, SLC17A8, SLC18A3, SLC1A2, SLC1A3, SLC1A6, SLC24A3, SLC25A27, SLC27A2, SLC2A12, SLC2A14, SLC34A2, SLC35F1, SLC44A5, SLC47A2, SLC4A10, SLC5A7, SLC6A1, SLC6A11, SLC6A14, SLC6A15, SLC6A17, SLC8A2, SLC8A3, SLC9A2, SLIT1, SLIT2, SLITRK1, SLITRK2, SLITRK3, SLPI, SMIM5, SMN2, SMOC1, SMPD3, SMPX, SNAP25, SNAP91, SNRNP40, SNTG1, SORBS1, SORBS2, SOWAHB, SOX11, SOX15, SOX2, SOX21, SOX8, SP4, SP8, SPARCL1, SPICE1, SPINK5, SPINT1, SPINT2, SPMIP1, SPNS2, SPOCK2, SPOCK3, SPON1, SPRR2D, SPRR2E, SPSB3, SPSB4, SPTB, SRGAP3, SRRM4, ST14, ST6GAL1, ST6GAL2, ST6GALNAC5, ST8SIA1, ST8SIA2, ST8SIA3, ST8SIA4, ST8SIA5, STAG3, STEAP4, STK32A, STMN2, STMN4, STRA6, SUCO, SULT1C4, SULT2B1, SULT4A1, SV2B, SV2C, SVOP, SYN1, SYN2, SYNJ2BP-COX16, SYNM, SYP, SYT11, SYT12, SYT13, SYT14, SYT2, SYT4, SYT5, TAC1, TACSTD2, TAFA2, TAFA5, TAGLN, TAGLN3, TAP2, TBC1D30, TBR1, TC2N, TCEAL2, TCEAL5, TCEAL7, TCIM, TEKTIP1, TES, TFAP2E, TFPI2, TGM1, TGM3, THBS1, THSD7A, TLR3, TLR6, TMC4, TMEFF1, TMEM125, TMEM130, TMEM132B, TMEM132E, TMEM140, TMEM151B, TMEM169, TMEM178A, TMEM179, TMEM196, TMEM35A, TMEM35B, TMEM45B, TMEM63C, TMOD1, TMPRSS11D, TMPRSS11E, TMPRSS13, TMPRSS4, TMT1A, TNC, TNF, TNFRSF10D, TNFSF15, TNR, TNS4, TP53BP1, TP63, TPR, TRIL, TRIM29, TRIM67, TRIM9, TRIML2, TRMT11, TRPV3, TSPAN1, TSPAN11, TSPAN12, TSPAN2, TSPAN32, TSPAN7, TSPOAP1, TSPYL4, TSPYL5, TTBK1, TTC9, TTYH1, TUBA1A, TUBB4A, TUNAR, TUSC1, TYMS, UBE2QL1, UNC13A, UNC13D, UNC5C, UNC80, UPK1B, USP9Y, VAMP1, VANGL2, VAV1, VAV3, VCAN, VGLL1, VIP, VSNL1, VSTM2A, VSTM2B, VWA1, VWA5A, VWC2, WDR17, WDR19, WDR86, WEE1, WFDC2, WHR1, WLS, WNK2, WNK3, WNT10A, WNT4, WNT5B, WSCD2, XKR4, XKR7, YJEFN3, YPEL4, ZBED2, ZBTB7C, ZC3HAV1L, ZCCHC12, ZDHHC15, ZDHHC22, ZDHHC23, ZFP57, ZIC1, ZIC4, ZNF10, ZNF214, ZNF280B, ZNF41, ZNF497, ZNF518B, ZNF521, ZNF565, ZNF596, ZNF608, ZNF677, ZNF700, ZNF711, ZSCAN16, ZSWIM5, ZYG11A
Column: mmc3.xlsx-12h-pulldown_genes-Ensembl_Gene_ID

Genes (1216): A2M, ABAT, ABCA10, ABCA12, ABCB6, ABCC3, ABCC8, ABCG2, ABHD3, ACACA, ACHE, ACOT7, ACOX2, ACP4, ACTL6B, ADAM8, ADAT3, ADCY1, ADCY2, ADCY8, ADCYAP1R1, ADD2, ADGRA1, ADGRB3, ADGRD2, ADGRF1, ADGRL3, ADRA1A, ADRB2, AFAP1L2, AFP, AGAP2, AGT, AHCYL2, AK8, AKAP11, AKAP12, AKAP6, AKR1B10, AKR1C1, AKR1C2, ALDH1L1, ALDH3B2, ALDOC, ALOX12B, ALPK3, ALPP, ALYREF, AMER2, AMER3, AMIGO2, AMOT, ANK2, ANK3, ANKS1B, ANO9, ANXA5, AP3B2, APBA1, APC2, APCDD1, APOE, AQP1, AQP3, AQP4, AREG, ARG2, ARHGAP36, ARHGAP42, ARHGAP8, ARHGEF16, ARHGEF35, ARHGEF37, ARK2C, ARMCX6, ARPIN-AP3S2, ARPP21, ASCL1, ASIC4, ASTN1, ASXL3, ATAT1, ATCAY, ATG9B, ATP12A, ATP13A4, ATP1A3, ATP1B2, ATP2A3, ATP2B2, ATP2B3, ATP2C2, ATP6V1G2, ATP8A1, AXDND1, B3GALT1, B3GALT2, B3GAT1, B3GNT3, B4GALNT3, BAALC, BAIAP3, BANF1, BARX1, BBOX1, BCAN, BEND4, BEX1, BEX2, BICDL2, BIN3, BMP7, BRINP1, BRINP2, BRINP3, BRPF3, BSN, BSPRY, BST2, C11orf87, C17orf107, C1orf116, C1orf210, C3, C3orf70, C4B, C4BPB, C6orf15, C6orf52, C9orf72, CA10, CA2, CAAP1, CACNA1B, CACNA1D, CACNA1E, CACNA1G, CACNA1H, CACNA2D2, CACNG2, CADM2, CADM3, CADM4, CADPS, CALCB, CALCRL, CALML5, CALN1, CALY, CAMKV, CAPN14, CARMIL3, CATSPERD, CBFA2T3, CBLC, CBLN1, CBLN2, CBR1, CBS, CCDC184, CCDC8, CCDC92B, CCL22, CCL5, CCND2, CCNE1, CD24, CD247, CD3D, CD3E, CD3G, CD40, CD53, CD7, CD9, CDC37L1, CDC42BPG, CDC45, CDC50B, CDH1, CDH22, CDH3, CDH7, CDH8, CDHR1, CDKN2A, CDKN2B, CDO1, CDS1, CDSN, CEACAM1, CEACAM5, CELF3, CELF4, CELF5, CELSR2, CES4A, CFAP107, CFAP53, CFAP61, CFH, CFI, CFTR, CGB5, CGN, CGNL1, CHAC1, CHAC2, CHCHD2, CHGA, CHGB, CHL1, CHODL, CHRM2, CHRNA4, CHRNB2, CHST6, CHST8, CIB3, CIMAP3, CKMT1B, CLCA2, CLDN10, CLDN3, CLDN4, CLDN6, CLDN7, CLIC3, CLSTN2, CLU, CLVS2, CMPK2, CNOT12, CNR1, CNTFR, CNTN1, CNTN2, CNTN5, CNTNAP2, COBL, COCH, COL11A1, COL14A1, COL17A1, COL18A1, COL21A1, COL26A1, COL5A3, COL7A1, COLGALT2, CORO6, COX6B2, COXFA4L3, CPAMD8, CPE, CPLX1, CPLX2, CPNE4, CPXM1, CPXM2, CPZ, CRABP1, CRACD, CRB2, CRB3, CRCT1, CREG2, CRISPLD1, CRTAC1, CRYBG3, CSDC2, CSF1R, CSGALNACT1, CSMD1, CSPG5, CST6, CTNNA3, CTNND1, CTNND2, CTSG, CTSV, CX3CL1, CXXC4, CYB5D1, CYP4F8, CYP7B1, CYYR1, DAAM2, DAB1, DAPK1, DAPP1, DCC, DCHS1, DCX, DDR1, DDTL, DDX3Y, DDX43, DENND1C, DEXI, DHX9, DIO2, DIPK1C, DIRAS2, DISP2, DLG2, DLL3, DMBX1, DNAH7, DNAJC15, DNAJC6, DNALI1, DNM3, DNMT3L, DOC2B, DPP10, DPYSL3, DPYSL4, DPYSL5, DRD2, DSC2, DSG3, DSP, DTX1, DUSP26, EAF2, EBI3, ECEL1, EDNRB, EFHD1, EGF, EHF, EIF1AY, ELAVL2, ELAVL3, ELAVL4, ELF3, ELMO1, ELN, EMC7, ENOX1, ENPP5, EPCAM, EPHA1, EPHA10, EPHA3, EPHB3, EPHB6, EPHX3, EPHX4, EPN3, EPPK1, EPS8L1, ERBB3, EREG, ERVMER34-1, ESPN, ESRP1, EXOC3L2, F2RL1, FA2H, FAAH, FABP7, FAIM2, FAM110C, FAM135B, FAM156A, FAM180B, FAM181A, FAM181B, FAM209A, FAM221A, FANCM, FANK1, FAT2, FAT3, FAXDC2, FBLL1, FBLN2, FBN3, FCGRT, FGD3, FGD5, FGF11, FGFBP3, FHIP1A, FIBIN, FKBPL, FLVCR2, FN1, FOXB1, FOXE1, FOXI1, FOXJ1, FRAS1, FREM2, FREM3, FRMPD3, FRRS1, FRRS1L, FRY, FSTL5, FUCA2, FUT3, FUT9, FXYD3, FXYD6, FZD7, GABRA2, GABRB3, GABRG2, GABRP, GALNT17, GALNT3, GALNT8, GAP43, GAS7, GATM, GBA1, GDA, GDF10, GDPD2, GFAP, GFRA2, GIMAP4, GJA5, GJB2, GJB4, GJB5, GLDC, GLRA2, GNG2, GPAT2, GPAT3, GPC2, GPC4, GPM6A, GPM6B, GPR137C, GPR158, GPR17, GPR27, GPR34, GPR37L1, GPR50, GPRASP1, GPRIN2, GPRIN3, GRB7, GRHL1, GRHL2, GRIA1, GRIA2, GRIA3, GRIA4, GRID1, GRID2, GRIK3, GRIK4, GRIK5, GRIN1, GRIN2A, GRIN2B, GRM7, GSDMC, GTF2H4, GUCY1A1, GUCY1A2, GUCY1B1, H1-4, H2AC12, H2AC8, H2BC17, H2BC18, H3C12, H3C13, H4C1, H4C2, H4C3, H4C4, H4C5, H4C8, HAP1, HECW1, HENMT1, HEPACAM, HEPH, HERC3, HNRNPCL1, HOOK1, HOXA10, HOXA9, HOXC13, HOXD4, HR, HS6ST2, HSD3B1, HSPA1A, HSPA1B, HSPA2, HTR2A, HUNK, IARS2, ICAM2, ICOS, ID4, IFI30, IFIH1, IGFBP3, IGFL1, IGFN1, IGLL1, IGLON5, IGSF1, IGSF21, IGSF8, IGSF9, IKZF1, IL1R2, IL1RN, IL20RB, IL22RA1, IL2RG, IL36RN, ILDR2, INA, INAVA, IPPK, IRF6, IRX2, ISL1, ISLR2, ISM2, ITGA7, ITGB4, ITGB6, JAKMIP2, JAM2, JKAMP, JMJD7-PLA2G4B, JPH3, JPH4, JUP, KBTBD11, KCNA2, KCNB2, KCNC1, KCND2, KCND3, KCNE4, KCNH2, KCNIP1, KCNJ10, KCNJ9, KCNK10, KCNK3, KCNK5, KCNQ2, KCNQ4, KCNT2, KCTD14, KDM5D, KDM6A, KDR, KHDRBS2, KIAA0319, KIF1A, KIF21B, KIF26A, KIF5A, KIT, KLHDC7B, KLHDC8A, KLHL6, KLK10, KLK11, KLK12, KLK13, KLK5, KLK6, KLK7, KLK8, KRABD2, KRT14, KRT16, KRT17, KRT5, KRT6B, KRT75, KRT80, L1TD1, LAD1, LAMA3, LAMB3, LAMC2, LAPTM5, LATS2, LCK, LCN12, LCN2, LCP1, LDLRAD4, LEFTY2, LGALS7, LGI3, LGMN, LHFPL3, LHFPL4, LIPG, LIX1, LMO3, LMTK3, LMX1B, LOC102724428, LONRF2, LPCAT2, LRFN2, LRFN5, LRG1, LRIG3, LRP1B, LRP2, LRP4, LRRC3B, LRRC4B, LRRC4C, LRRN1, LRRN2, LRRN3, LRRTM1, LRRTM4, LRWD1, LSAMP, LTBP1, LURAP1, LY6D, LY6G6C, LY6H, LY6K, LYPD2, LYPD3, LZTS1, MACC1, MAGEE1, MAGEL2, MAL, MAL2, MAML3, MAOB, MAP2, MAP7, MAPK13, MAPK15, MAPK4, MAPT, MARCO, MARVELD3, MASP1, MATCAP2, MCCC1, MCF2L, MDGA2, MDP1, MEGF10, MEGF11, MEOX1, MFAP4, MFSD2A, MFSD8, MISP, MKRN3, MLC1, MNX1, MOAP1, MOB3B, MPPED2, MPZL2, MRPL39, MRPL9, MRPS18C, MTAP, MTM1, MTUS1, MUC1, MUC16, MYB, MYCN, MYCT1, MYH14, MYH15, MYL11, MYL2, MYO18A, MYT1, MYT1L, MZB1, NAP1L3, NBEA, NCALD, NCAN, NCF4, NDNF, NDRG4, NDST3, NDUFS4, NECAB2, NEDD9, NEFH, NEFL, NEFM, NEK3, NELL1, NELL2, NEO1, NES, NETO1, NETO2, NEURL1, NEXMIF, NGFR, NKAIN2, NKX2-1, NLGN3, NLGN4Y, NLRP2, NNAT, NOD2, NOMO2, NOMO3, NOTCH3, NOVA2, NPAS3, NPTX2, NRARP, NRCAM, NRG3, NRK, NRROS, NRSN1, NRXN1, NRXN2, NSG2, NTMT1, NTN1, NTRK2, NUAK2, NWD2, NXPH1, NXPH3, NYAP1, NYAP2, OASL, OCLN, OLFM2, OLFM3, OLFML2A, OLR1, ONECUT3, OPRL1, OTUD7A, OVOL1, P2RY1, P2RY8, PABPC5, PADI2, PAK3, PARS2, PAX7, PBX1, PCDH11X, PCDH17, PCDH19, PCDH7, PCDH8, PCDH9, PCDHA12, PCDHA2, PCDHA3, PCDHA4, PCDHAC2, PCDHB5, PCDHGB4, PCDHGB6, PCDHGB7, PCDHGC3, PCDHGC4, PCP4, PDE3A, PDE4B, PDE9A, PDZK1, PECAM1, PEX1, PGBD5, PHACTR3, PHF24, PHOX2B, PHYHIPL, PI15, PI3, PKD1L2, PKIB, PKMYT1, PKNOX2, PKP1, PLA2G2F, PLA2G4E, PLA2G4F, PLAA, PLAU, PLCH2, PLCXD3, PLEKHA6, PLEKHG1, PLEKHG6, PLEKHH1, PLEKHS1, PLPPR1, PLPPR3, PLPPR4, PLS1, PLXDC1, PLXNA4, PMF1, PMP2, PNCK, PNMA8C, POLE2, POMK, POSTN, POU3F2, PPARGC1A, PPFIA2, PPIH, PPIL1, PPL, PPM1E, PPM1L, PPP1R14C, PPP1R1A, PRAME, PRDX1, PREX2, PRH1, PRICKLE1, PRIM1, PRKCB, PRKCQ, PRMT5, PROX1, PRPH, PRR9, PRSS22, PRSS35, PRSS53, PRSS8, PRUNE2, PSD2, PSG1, PSG2, PSG3, PSG8, PSMB3, PSMB6, PSMC2, PTN, PTPN5, PTPRC, PTPRD, PTPRN, PTPRO, PTPRT, PTPRZ1, QPCT, RAB17, RAB25, RAB33A, RAB39B, RAB3B, RAB3C, RAD54L, RADIL, RALGAPA2, RALYL, RANBP17, RASAL1, RASEF, RASGEF1B, RASGEF1C, RASGRP1, RASL10B, RASSF10, RBBP8NL, RBFOX1, RBM20, RBP1, RCAN2, REELD1, REEP1, RELN, RFC2, RFX4, RGMA, RGPD8, RGS6, RGS7BP, RHEBL1, RIC3, RIMKLA, RIMS4, RIPOR2, RIPOR3, RNF212, RNF222, RNF43, ROBO2, RPE65, RPH3A, RPRM, RPS4Y1, RSAD2, RSPO2, RTKN2, RTL9, RTN1, RUNX3, RUSF1, RXRG, S100A14, S100B, S100P, SAA2, SALL1, SALL2, SALL3, SAMD14, SCEL, SCG2, SCG3, SCN1A, SCN3A, SCN3B, SCNN1A, SCRG1, SCRT1, SCRT2, SDR39U1, SEC24C, SELL, SEMA3D, SEMA4A, SEMA5B, SEMA6A, SEMA6D, SERINC1, SERPINB13, SERPINB3, SERPINB9, SERPINI1, SEZ6, SEZ6L, SFN, SGSM1, SH2D1A, SH2D3C, SHD, SHH, SHISA6, SHISA9, SIM1, SIPA1L2, SIT1, SLAIN1, SLC15A2, SLC17A8, SLC18A3, SLC1A2, SLC1A3, SLC1A6, SLC24A3, SLC25A27, SLC27A2, SLC2A12, SLC2A14, SLC34A2, SLC35F1, SLC44A5, SLC47A2, SLC4A10, SLC5A7, SLC6A1, SLC6A11, SLC6A14, SLC6A15, SLC6A17, SLC8A2, SLC8A3, SLC9A2, SLIT1, SLIT2, SLITRK1, SLITRK2, SLITRK3, SLPI, SMIM5, SMN1, SMOC1, SMPD3, SMPX, SNAP25, SNAP91, SNRNP40, SNTG1, SORBS1, SORBS2, SOWAHB, SOX11, SOX15, SOX2, SOX21, SOX8, SP4, SP8, SPARCL1, SPICE1, SPINK5, SPINT1, SPINT2, SPMIP1, SPNS2, SPOCK2, SPOCK3, SPON1, SPRR2D, SPRR2E, SPSB3, SPSB4, SPTB, SRGAP3, SRRM4, ST14, ST6GAL1, ST6GAL2, ST6GALNAC5, ST8SIA1, ST8SIA2, ST8SIA3, ST8SIA4, ST8SIA5, STAG3, STEAP4, STK32A, STMN2, STMN4, STRA6, SUCO, SULT1C4, SULT2B1, SULT4A1, SV2B, SV2C, SVOP, SYN1, SYN2, SYNJ2BP-COX16, SYNM, SYP, SYT11, SYT12, SYT13, SYT14, SYT2, SYT4, SYT5, TAC1, TACSTD2, TAFA2, TAFA5, TAGLN, TAGLN3, TAP2, TBC1D30, TBR1, TC2N, TCEAL2, TCEAL5, TCEAL7, TCIM, TEKTIP1, TES, TFAP2E, TFPI2, TGM1, TGM3, THBS1, THSD7A, TLR3, TLR6, TMC4, TMEFF1, TMEM125, TMEM130, TMEM132B, TMEM132E, TMEM140, TMEM151B, TMEM169, TMEM178A, TMEM179, TMEM196, TMEM35A, TMEM35B, TMEM45B, TMEM63C, TMOD1, TMPRSS11D, TMPRSS11E, TMPRSS13, TMPRSS4, TMT1A, TNC, TNF, TNFRSF10D, TNFSF15, TNR, TNS4, TP53BP1, TP63, TPR, TRIL, TRIM29, TRIM67, TRIM9, TRIML2, TRMT11, TRPV3, TSPAN1, TSPAN11, TSPAN12, TSPAN2, TSPAN32, TSPAN7, TSPOAP1, TSPYL4, TSPYL5, TTBK1, TTC9, TTYH1, TUBA1A, TUBB4A, TUNAR, TUSC1, TYMS, UBE2QL1, UNC13A, UNC13D, UNC5C, UNC80, UPK1B, USP9Y, VAMP1, VANGL2, VAV1, VAV3, VCAN, VGLL1, VIP, VSNL1, VSTM2A, VSTM2B, VWA1, VWA5A, VWC2, WDR17, WDR19, WDR86, WEE1, WFDC2, WHR1, WLS, WNK2, WNK3, WNT10A, WNT4, WNT5B, WSCD2, XKR4, XKR7, YJEFN3, YPEL4, ZBED2, ZBTB7C, ZC3HAV1L, ZCCHC12, ZDHHC15, ZDHHC22, ZDHHC23, ZFP57, ZIC1, ZIC4, ZNF10, ZNF214, ZNF280B, ZNF41, ZNF497, ZNF518B, ZNF521, ZNF565, ZNF596, ZNF608, ZNF677, ZNF700, ZNF711, ZSCAN16, ZSWIM5, ZYG11A
Column: mmc3.xlsx-12h-pulldown_genes-Gene_symbol

Paper: PMC12266497 (part 1 of 2)
